Paper: PMC9570393
Source: Rummagene, which extracts columns of genes from supplementary tables. Genes are given as human symbols even where the study used another organism, and not in the table's order.

Column: ijms-23-11945.nxml--Genes
Caption: we normalized the weights by dividing them by the absolute values of max weights (**Table 2**)  The summation of the normalized weights of the six MLsDDIT3GADD45ARBM24SLC3A2IFRD1GDF15JMYUPP1CPEB4PPP1R15APIM1LDLRMAFFTRIB3ASNSSLC7A11SLC20A1MTHFD2GPCPD1NR1D2GADD45B
Genes (21): ASNS, CPEB4, DDIT3, GADD45A, GADD45B, GDF15, GPCPD1, IFRD1, JMY, LDLR, MAFF, MTHFD2, NR1D2, PIM1, PPP1R15A, RBM24, SLC20A1, SLC3A2, SLC7A11, TRIB3, UPP1
